Paper: PMC5696008
Source: Rummagene, which extracts columns of genes from supplementary tables. Genes are given as human symbols even where the study used another organism, and not in the table's order.

Column: v1.xml-Table_1-Unnamed_0
Genes (10): CCL11, CCL13, CCL17, CCL2, CCL22, CCL26, CCL3, CCL4, CXCL10, IL6
